Paper: PMC5093856
Source: Rummagene, which extracts columns of genes from supplementary tables. Genes are given as human symbols even where the study used another organism, and not in the table's order.

Column: mmc2.docx-0-Gene; mmc1.docx-0-Gene
Caption: Supplementary Table S2Common allele variants of human polymorphic CYP genes
Genes (5): CYP2C19 CYP2C9 CYP2D6 CYP3A4 CYP3A5
